Paper: PMC11844049 (part 3 of 3)
Source: Rummagene, which extracts columns of genes from supplementary tables. Genes are given as human symbols even where the study used another organism, and not in the table's order.

Column: 40364_2025_744_MOESM4_ESM.xlsx-F_miRNA_target_interactions-Unnamed_4
Genes (1103): AASDHPPT ABCA6 ABCC3 ABCF1 ABHD15 ABHD18 ABL2 ACAA2 ACER2 ACOT9 ACTG1 ACTL9 ACTR5 ACVR1 ACVR1B ACVR1C ADAR ADAT2 ADCY2 ADCY9 ADH4 ADIPOR1 ADNP2 AFF1 AFF2 AGAP9 AGMO AGO1 AGO3 AGR2 AGTPBP1 AK1 AK3 AKAIN1 AKAP5 AKAP6 AKIRIN1 AKR7L AKT1S1 ALB ALDOA ALG1 ALG14 ALMS1 ALOX15 ALOX5AP ALX1 AMDHD2 AMER1 ANG ANGEL2 ANKRD11 ANKRD36 ANTXR1 AP1S1 AP2M1 AP4E1 APOBEC3A AR ARGFX ARHGAP35 ARHGEF5 ARID3B ARSL ART4 ASB6 ATAD3C ATF6B ATG2A ATP11A ATP1A1 ATP1A2 ATP2A2 ATP5F1A ATP5MC1 ATP8B1 ATXN3 B2M B4GALT5 BAAT BACE2 BAMBI BARHL1 BCAR1 BCL7B BCR BDP1 BID BLOC1S6 BMERB1 BMF BMPR1A BMS1 BNIP2 BORCS7 BRMS1L BROX BRWD3 BSG BSN BTBD19 BTG2 BTLA BTN3A2 BUB3 C14orf180 C15orf61 C19orf47 C1orf115 C2orf68 C3orf62 C5orf46 C6orf132 CACNA1A CACNG8 CAMKK2 CAPZA1 CARNS1 CASP10 CASZ1 CBX1 CBX5 CCDC117 CCDC142 CCDC170 CCDC71L CCDC90B CCNA2 CCND1 CCNG1 CCS CD82 CDC34 CDC37 CDC73 CDH12 CDK10 CDK15 CDK16 CDK6 CDKL1 CDKN1A CDKN2A CEBPG CENPM CEP152 CEP19 CEP89 CES1 CGAS CGN CHAF1B CHD4 CHDH CHEK1 CHIC2 CHST11 CHSY1 CHTOP CISD2 CKAP2L CKS1B CLEC17A CLIC1 CLK4 CLN8 CLOCK CLPP CMBL CMTM6 CNBP CNDP1 CNNM3 CNTF COA7 COL22A1 COL4A6 COL9A1 COLGALT1 COMMD9 COTL1 COX8A COXFA4 COXFA4L3 CPAP CPNE6 CPSF1 CPT1A CREB5 CREBRF CRISPLD2 CRKL CSNK1E CTCFL CYB561A3 CYCS CYLD CYP20A1 CYP2S1 CYP2W1 DARS1 DBT DCAF16 DCAF7 DCAF8 DCAKD DCBLD2 DCP1A DDX19A DDX19B DDX52 DENND2C DENND4C DENND6A DEPDC1B DEPTOR DGCR8 DGKE DHX33 DIPK2B DLC1 DMD DMTF1 DMXL1 DNAJB13 DNAL1 DNASE2 DNLZ DNPEP DOCK11 DPH1 DPP8 DPYSL3 DPYSL5 DSG2 DUSP3 DYRK1A DYRK2 E2F3 E2F4 ECE1 EDA2R EEF1A1 EEF2K EEIG2 EFNB1 EHD2 EHD3 EIF4E EIF4H EIF5AL1 ELAVL1 ELF4 ELFN1 ELK1 ELOVL6 EMC3 EN1 EN2 ENOX2 ENPP6 EPHA4 EPHA5 ERBB3 ERC1 ERGIC1 ERVMER34-1 ESCO1 ESF1 ESYT2 F2 FADS6 FAM162A FAM184B FAM229B FAM241A FAM9B FANCC FASN FAXC FBRSL1 FBXL13 FBXL2 FBXO27 FBXW7 FFAR1 FGB FGD4 FGF14 FHL2 FICD FITM2 FKBP4 FKBP8 FLG2 FLVCR1 FMN1 FN3K FOSL1 FOXC1 FOXJ2 FOXJ3 FOXN3 FOXO1 FOXO3 FPR1 FRMPD3 FUS G3BP1 G3BP2 GALNT6 GALT GAN GAPVD1 GARIN1A GDA GDE1 GDF7 GFRA1 GGT7 GID4 GINM1 GINS4 GK5 GLA GLCE GLG1 GLRA2 GLRX5 GMEB1 GMEB2 GMPS GNA14 GNB4 GNE GOLGB1 GORASP2 GPN2 GPR107 GPR155 GPR156 GPR26 GPSM2 GRK4 GSTK1 GSTM3 GSTM5 GSTO1 GTF2F1 GTF2H3 GZMM H2AC12 H2AZ1 H2BC15 HACD4 HAND2 HARBI1 HAS3 HBS1L HDAC7 HDGF HEATR5A HEBP2 HEYL HIF3A HIPK3 HLA-A HLA-E HMGN1 HNF4A HNRNPA1 HNRNPA2B1 HNRNPAB HNRNPC HNRNPD HNRNPH1 HNRNPR HNRNPUL1 HOPX HOXA13 HPN HS3ST1 HS6ST3 HSD3B1 HSPA1B HSPA4 HSPA4L HSPA6 HSPD1 IARS2 IBA57 ICA1L ICOSLG IDH3B IDS IER3 IER3IP1 IFITM1 IFNAR1 IFT38 IFT54 IGF1R IGFBP5 IGLON5 IHO1 IL18 IL1R1 IL1RAPL1 IL2RA INF2 INO80 INTS4 IPO5 IPO9 IRF1 ISYNA1 IYD JAKMIP2 JARID2 JPH2 JTB KANK2 KAT7 KBTBD2 KBTBD6 KCMF1 KCNA7 KCNB1 KCNE4 KCNRG KDELR1 KDM6B KIAA0586 KIAA0930 KIAA1143 KIAA1958 KIF1B KIF23 KLC1 KLF10 KLF12 KLHL21 KLHL25 KLHL27 KLHL7 KLK2 KPNA4 KPNA5 KRABD2 KREMEN1 KRI1 KRT80 LAD1 LAIR1 LAPTM4A LARS1 LATS2 LDB1 LDHB LEAP2 LEFTY1 LHFPL6 LIMD2 LIMS1 LIN52 LIPG LMLN LMOD3 LRAT LRCH3 LRIG2 LRIT3 LRP10 LRP4 LRPAP1 LRPPRC LRRC3C LRRC45 LRRC51 LRRC58 LUZP1 LYN LYPLA1 LYRM4 LZIC MAF MAFF MAGT1 MAML1 MANEAL MAP2 MAP2K2 MAP3K2 MAP4K2 MAPK1 MAPK14 MAPK8IP3 MAPKAPK5 MASTL MAT2A MAZ MCAM MCM3 MCM7 MCM8 MCU MEAF6 MED16 MED24 MED7 MEGF9 MEMO1 METTL27 METTL4 MGAT1 MGRN1 MICA MIEF1 MIMS2 MINDY2 MIOX MITF MKLN1 MKRN1 MLN MLXIP MMP11 MOCOS MOGAT1 MOGAT3 MORC3 MORN2 MPLKIP MRI1 MRM2 MRPL17 MRPL37 MRPL57 MRPL9 MRPS10 MRPS16 MRPS23 MRPS25 MS4A1 MSANTD4 MSI1 MSRB1 MSRB3 MT1A MT1E MTAP MTDH MTFR1 MTHFD1 MTMR10 MTO1 MYCBP MYH10 MYH2 MYH9 MYLIP MYLK3 MYO10 MYO6 MYOZ3 MZF1 NAA50 NACC1 NAGK NCAN NCBP3 NCDN NDUFAF3 NEK4 NEMP2 NETO2 NFIX NFX1 NGDN NHS NHSL2 NIFK NKD1 NKD2 NKIRAS2 NKPD1 NLGN4X NLN NME2 NOA1 NOB1 NOS1 NPAS3 NPLOC4 NRIP1 NRL NSUN5 NUBPL NUCLEOLIN NUDT3 NUP205 NUS1 OLA1 OPTN ORAI2 ORC4 ORMDL2 ORMDL3 OSBPL10 OTUB1 OTUD6A OVCH2 P3H2 PALD1 PALS2 PAOX PAQR5 PARVB PAX5 PBX2 PCYT1A PDCD4 PDF PDGFRA PDIK1L PDP2 PDZD8 PDZRN3 PEDS1 PEDS1-UBE2V1 PEX13 PEX2 PEX26 PFAS PFN1 PGAM1 PGAM4 PGAM5 PGAP4 PGBD4 PGBD5 PGCKA1 PGPEP1 PHAX PHC3 PHF20 PHGDH PHLDA3 PHPT1 PIAS2 PIGG PIGO PIK3R2 PIPOX PITPNB PKIA PKNOX1 PLAAT3 PLCB3 PLEKHB2 PLEKHG2 PLEKHM3 PLIN3 PLP1 PLXDC2 PMAIP1 PMPCA PNP PNPLA3 PNPO POFUT1 POGLUT3 POLD4 POLQ POLR3A PORCN POU2F1 PPDPF PPIA PPIC PPID PPP1R16B PPP2CA PPP2R1B PPP6R1 PPWD1 PPY PRICKLE1 PRIM1 PRKAG1 PRKAR2A PRKD2 PRKX PRMT3 PROSER2 PSMA3 PSMB2 PTBP3 PTCD3 PTEN PTPN14 PTPN2 PTPRT PURA PURB PUS10 PVR PXMP4 PXN PYCR3 QPRT QSOX1 RAB10 RAB11B RAB12 RAB28 RAB31 RAB3B RACGAP1 RAD21 RAD23B RAD51 RAN RANGAP1 RAP2B RASD1 RAVER2 RBL1 RBM15B RBM23 RBM27 RBM4 RBM41 RBM43 RBM4B RBM8A RBMS2 RCC2 RDH10 RDH11 REEP3 REL RFT1 RFWD3 RFX1 RGS16 RGS5 RGS9BP RHBDL2 RHOG RND2 RNF11 RNF138 RNF146 RNF170 RNF19B RNF216 RNF222 RNFT2 RPA1 RPH3AL RPL10A RPL13A RPL14 RPL22 RPL7A RPP14 RPS6KA5 RRAD RRP36 RSBN1L RSPH3 RSPO1 RSRC2 RUNX1T1 RUVBL1 RXRB SACK1F SACK1H SAMD12 SAMD8 SAMTOR SAPCD2 SAR1A SATB1 SBK1 SBNO1 SCD SCO1 SDK2 SEC14L4 SEC22C SEC23B SEC24A SEMA6A SEMA6B SEPTIN2 SEPTIN3 SERINC1 SERPINA3 SESN3 SETD1B SETD5 SFMBT2 SGO1 SH3BP2 SHE SHH SHISA9 SIGLEC6 SIGMAR1 SIK2 SINHCAF SKP1 SLC16A10 SLC16A5 SLC1A5 SLC22A3 SLC22A6 SLC25A33 SLC25A46 SLC26A2 SLC29A1 SLC2A12 SLC35B4 SLC35E1 SLC35F6 SLC36A1 SLC38A1 SLC38A4 SLC38A5 SLC43A2 SLC43A3 SLC4A1 SLC5A6 SLC60A2 SLC68A1 SLC9A1 SMC1A SMCR8 SMG1 SMIM7 SMYD4 SNRNP27 SNU13 SNX1 SNX22 SOD1 SORBS2 SOX11 SOX4 SPA17 SPART SPATA2 SPECC1 SPIB SPIDR SPIRE1 SPPL3 SPRING1 SPTLC2 SRCAP SRD5A3 SS18 SSBP2 SSC5D SSX2 SSX2B ST3GAL1 ST3GAL2 ST3GAL5 ST6GAL1 STC2 STEAP2 STK35 STMN3 STRN STRN3 STX12 STXBP2 SUDS3 SULT1B1 SURF6 SUSD1 SYNGR1 SYNPO2L SYT15 SYT7 TADA2A TAF4B TANGO2 TAOK1 TAS2R5 TAX1BP1 TAX1BP3 TBPL1 TBX20 TCEANC2 TCF21 TCOF1 TDRD1 TEAD1 TECPR1 TECPR2 TENM1 TENT5B TEP1 TERF2 TERF2IP TERT TEX22 TFDP1 TFDP2 TGFBR2 THAP2 THEMIS2 THRA THY1 TIAL1 TIGD6 TIMM29 TLCD4 TM4SF18 TMEM109 TMEM120B TMEM130 TMEM154 TMEM168 TMEM170A TMEM184B TMEM192 TMEM239 TMEM250 TMEM40 TMEM43 TMEM50A TMF1 TMSB4X TMX4 TNFAIP8 TNFSF14 TNPO3 TNRC6A TNRC6B TOMM70 TPPP TPRG1L TRAF3IP2 TRAP1 TRAPPC1 TRAT1 TRIM72 TRIOBP TRMO TRMT9B TRPV2 TRUB2 TSC22D2 TSEN34 TSHZ2 TSPAN14 TSPAN3 TSPAN31 TSPAN6 TSPYL1 TTC8 TTLL5 TTLL7 TTPAL TUBD1 TULP4 TUSC2 TYRO3 UBA2 UBE2G1 UBE2G2 UBE2V1 UBLCP1 UBN2 UCP2 UEVLD UGGT1 UMPS UNC13A UQCRB URGCP-MRPS24 UROS USO1 USP22 USP37 UTP4 UTP6 VAMP4 VDAC1 VEGFA VEZT VMA21 VPS28 VPS41 VPS53 VSIG1 VSNL1 VWA1 VWC2 WASF2 WASL WDPCP WDR13 WDR17 WDR45B WDR6 WIPF2 WNK1 WSB1 WWC1 XKR4 XPC XPNPEP3 XPO5 YAE1 YIPF4 YIPF5 YME1L1 YOD1 YTHDC1 YWHAB YY1 ZBTB10 ZBTB18 ZBTB40 ZBTB5 ZBTB7A ZBTB8A ZC3H15 ZDHHC22 ZDHHC6 ZEB1 ZER1 ZFAND4 ZFP14 ZFR2 ZMAT2 ZMIZ2 ZMYM1 ZNF101 ZNF106 ZNF138 ZNF154 ZNF175 ZNF208 ZNF226 ZNF264 ZNF274 ZNF28 ZNF281 ZNF302 ZNF318 ZNF320 ZNF324B ZNF34 ZNF347 ZNF354A ZNF384 ZNF417 ZNF429 ZNF460 ZNF485 ZNF486 ZNF507 ZNF529 ZNF548 ZNF550 ZNF551 ZNF570 ZNF573 ZNF584 ZNF585B ZNF589 ZNF616 ZNF620 ZNF621 ZNF655 ZNF677 ZNF70 ZNF708 ZNF736 ZNF738 ZNF74 ZNF747 ZNF772 ZNF784 ZNF786 ZNF793 ZNF805 ZNF813 ZNF841 ZNF85 ZNF860 ZSCAN23 ZSCAN29 ZSWIM7 ZWINT ZYG11B
